Paper: PMC8607717
Gene lists read by software from the paper's tables and supplementary files (Rummagene). Names were converted to human gene symbols, whatever the organism studied; row order is not kept.

Column: 12920_2021_1128_MOESM1_ESM.docx-0-Primer
Caption: We designed **1**  Additional file 1. Table S1. Primer sequences to map the breakpoints of the proband of Family D5; Table S2. Primer sequences to amplify parts 2P1 and 2P2; Table S3. Primers used for DMD in cfBEST. Table S4. Primers used for Y chromosome in cfBEST. Table S5. The expected mutant ratio of the plasma of the pregnant woman
Genes (11): ATP5PF, F2, F5, F7, F3, F10, MAMLD1, F8, F11, F9, F12
